Source: Rummagene, which extracts columns of genes from supplementary tables. Genes are given as human symbols even where the study used another organism, and not in the table's order.

Genes (11): APC, CD44, CDH1, CTNNB1, EREG, KDR, MAGEB2, MAGEL2, MUC1, SMAD4, THBS1
Column: ijms-26-02448.nxml-Table_1-Gene

Paper: PMC11942090
